Gene lists read by software from the paper's tables and supplementary files (Rummagene). Names were converted to human gene symbols, whatever the organism studied; row order is not kept.

Genes (6): CYP1A2, CYP2C19, CYP2C8, CYP2C9, CYP2D6, CYP3A4
Column: molecules-27-00515.nxml--CYP450

Paper: PMC8779343
